Paper: PMC8333195
Source: Rummagene, which extracts columns of genes from supplementary tables. Genes are given as human symbols even where the study used another organism, and not in the table's order.

Column: mmc3.xlsx-classifier_coefficients-ensembl_gene_id; mmc3.xlsx-classifier_coefficients-hgnc_symbol; mmc3.xlsx-classifier_coefficients-gene_name
Caption: for classifying senescence in cancer samples. The 137 genes selected by the SENCAN classifier (**Table S4**)  Table S4. SENCAN classifier coefficients, related to Figure 6
Genes (110): AFF4, ALG6, ANAPC15, ANP32B, ARL6IP4, ATG4A, BLOC1S3, BRAP, BTN1A1, C14orf93, C18orf32, C2orf42, CATSPERG, CCDC174, CCDC34, CCDC59, CDHR4, CDKN1A, CRYZL1, CZIB, DHPS, DYNC2I2, EEFSEC, FOS, FOXD4L1, GFY, GPN3, H2AC20, H4C8, HAUS4, HAUS5, HMGB1, HMGN2, HNRNPA1, HNRNPM, HNRNPR, IFIT1, IFIT2, IPCEF1, ISG15, ITGAM, ITGB1BP2, JMJD7, KANTR, MAGEB6, MAMDC4, MAP1LC3B, MRPS24, NDUFA12, NDUFC1, NEURL3, NKIRAS1, NRF1, NRM, NT5C, NTAQ1, OVGP1, PCIF1, PLA2G4C, PPP2R5B, R3HCC1L, RASSF3, RBM10, RBM14, RFPL4A, RIGI, RNF103, RNF111, RPL7A, RTEL1, RUNDC1, SFPQ, SLC23A3, SLC25A45, SNRPA, SOS1, SPIDR, SREBF1, SRSF2, SRSF4, SRSF7, STK38L, STX3, TAC3, TAF6, TECR, THAP6, THAP7, THOC6, TMCO6, TMEM217, TPCN2, TPRG1L, TRA2B, TRAPPC12, TRIM35, TRNAU1AP, UBE4B, UFM1, UGT2B15, UQCRC1, ZBTB12, ZDHHC12, ZFYVE1, ZNF2, ZNF490, ZNF564, ZNF628, ZNF674, ZNFX1
